Source: Rummagene, which extracts columns of genes from supplementary tables. Genes are given as human symbols even where the study used another organism, and not in the table's order.

Genes (45): HLA-DOA PMAIP1 CD22 H1-7 C1orf21 NR4A1 SLCO4C1 P2RX1 ADGRG1 AHNAK2 DRP2 ASPNAT CYBRD1 ST6GALNAC1 MS4A1 HLA-DPB1 RBM11 HLA-DMB DTX4 LILRA3 COL9A2 PAX5 KCNH8 MILR1 FLT3 HSPA1B FCRL6 EGR1 ABCB4 CDH1 TCL1A TP53I11 HLA-DPA1 KLRC2 NIBAN3 CIITA MCC ADAM28 BCL11A TSPAN13 FCRL1 WDFY4 SCD5 NME8 HLA-DMA
Column: 41598_2021_82989_MOESM5_ESM.docx-0-Gene_Names
Caption: We performed RNA-seq on a cohort of **3**  Supplementary Table 3

Genes (83): GOLGB1 LNPEP C19orf53 LARS2 HLA-DMB YJU2B ANO8 RAVER1 COMMD9 ABTB2 RPL36 HLA-DOA CCR2 RASAL3 PPIL2 TRIM46 ADAMTSL5 RNF126 UQCR11 FAM32A ZNF414 LENEP H4C8 TMEM259 PEAR1 SELENOM LRRC58 RTP3 CRTC2 SDF2L1 THOC5 HLA-DPA1 FBXO7 WIZ POLQ CCR1 COLGALT1 SUGP2 MAP2K7 ATP13A1 SBNO2 RPS15 PARP9 PTPN23 DNM2 UQCR10 PRR5L TYK2 HLA-DPB1 TRAF6 CCDC126 ABHD17A DOT1L STK11 RMI2 ELL2 PISD REXO1 SMARCC1 SLC50A1 PIP5K1C CXCR6 EIF4ENIF1 UBA52 ACSL6 CAPRIN1 CAST PLPPR3 HLA-DMA AP3D1 PRRT1 CACTIN CHERP DUSP18 SUSD6 ZBTB7A ZMAT5 KHDC4 CC2D1A MKNK2 EFNA1 CARM1 RFX1
Column: 41598_2021_Article_82989.nxml--Target_gene
Caption: controlled by that element as putative target genes for the JIA risk locus (Table **1**)  Putative casual regulatory elements and target genesTRIM46LENEPPEAR1CRTC2SLC50A1EFNA1KIAA0907CCR2CCR1CXCR6LRRC58SMARCC1LARS2RTP3PTPN23NRADDPPARP9GOLGB1POLQACSL6CASTLNPEPELL2HIST1H4HHLA-DMAHLA-DMBHLA-DOAHLA-DPA1HLA-DPB1PRRT1CCDC126ABTB2COMMD9CAPRIN1PRR5LTRAF6POU5F1P3KIAA0247RMI2MIR199A1ADAMTSL5ANO8AP3D1ATP13A1C19orf53CACTINCARM1CHERPCOLGALT1DNM2DOT1LFAM32ALPPR3MAP2K7MKNK2PIP5K1CRASAL3RNF126RPL36RPS15STK11SUGP2TMEM259TYK2UBA52UQCR11ZBTB7AABHD17ACACTIN-AS1CC2D1ACCDC130RAVER1REXO1RFX1SBNO2WIZZNF414THOC5UQCR10PPIL2SDF2L1PISDEIF4ENIF1DUSP18FBXO7SELMZMAT5

Paper: PMC7889855
